Source: Rummagene, which extracts columns of genes from supplementary tables. Genes are given as human symbols even where the study used another organism, and not in the table's order.

Genes (68): ACTR3B, ACVR1B, ADAMTS17, ALDOB, ARG2, ASCL2, C3orf70, CALCA, CAPN13, CD82, CH25H, CHL1, CLTRN, CYP2U1, CYS1, DIAPH2, DKK3, ELFN1, ERICH5, FAIM2, FAM107A, FFAR4, FTCD, FXYD2, G6PC2, GAD1, GNG7, HHATL, HS6ST2, IER3, IRF8, LY96, MBNL3, MCOLN3, MRO, MYCN, NECTIN3, NHLH2, NSG1, PCDH10, PCOLCE2, PCSK9, PDK4, PFKFB2, PIGA, PLA1A, PON1, PPP1R1A, PRIMA1, PTGR1, RASGRF1, RASGRP1, RDH10, RUNX2, SCTR, SERTM1, SIX2, SLC26A4, SLC2A2, SPP1, TGFBR3, TMED6, TMEM150C, TMEM37, TTC39C, UNC5D, ZMAT4, ZNF880
Column: 10142_2022_881_MOESM4_ESM.xlsx-Sheet9-Gene_Symbol
Caption: Resource 3. Details of DEGs identified by each dataset are presented in Online Resource **4**  Supplementary file4 (XLSX 744 KB)

Genes (357): ABCC8, ABCG1, ABLIM2, ACP3, ACTC1, ACTL6B, ACVR1C, ADAMTS5, ADCY1, ADCYAP1, ADRA2A, ALDOC, AMPH, ANKRD34C, ANXA6, AP3B2, APCDD1L, ARG2, ARHGEF9, ARMCX2, ASB9, ASCL2, ATP2A3, ATRNL1, B3GALT2, BCAS4, BEX5, BMP5, BPIFC, C14orf132, C1QL1, C22orf42, CABP7, CACNA1C, CACNA1D, CACNA2D1, CACNA2D2, CADPS, CAMK2B, CAMKK1, CAPN13, CASR, CD200, CDH17, CDH18, CDK5R2, CDO1, CELF3, CELSR3, CEP126, CFAP95, CFC1, CFC1B, CHGA, CHL1, CHODL, CHST9, CLGN, CLIP3, CNRIP1, CNTN1, CPE, CPEB1, CPLX2, CPNE4, CRACD, CRH, CRMP1, CRYBA2, CTNNA2, CTSV, CYP2U1, CYYR1, DACH2, DAPL1, DCX, DDC, DDX25, DHRS2, DIPK1B, DISP3, DLG2, DNAH5, DNAJC18, DNER, DNM1, DOCK10, DOCK3, DPP6, DUSP26, DYNC1I1, DZIP3, EDIL3, EDN3, EFR3B, ELAVL4, ELMO1, ELOVL4, ENPP2, ENTPD3, EPHX2, ERFE, ERO1B, ESR1, FAM107A, FAM131C, FAM167A, FAM222A, FBXL16, FFAR1, FFAR4, FGF9, FGG, FMN2, FXYD2, G6PC2, GABRB3, GAD2, GALNT14, GAP43, GDAP1L1, GHRL, GIPR, GLP1R, GNAO1, GNAS, GNG2, GNG4, GPD1, GPM6A, GPR158, GPRASP1, GRIA2, GRM1, HADH, HAPLN4, HHATL, HLF, HMGCLL1, HOPX, HPGD, HRK, HS6ST2, HS6ST3, HSPB6, IAPP, IL17RB, IL1R2, ILDR2, INA, INSYN1, JAKMIP1, JAKMIP2, KCNA5, KCNB2, KCNC1, KCNG3, KCNH2, KCNJ6, KCNK17, KCNMA1, KCNMB2, KIAA0319, KIF5A, KIF5C, KIRREL3, KISS1R, KLHDC8A, KLHL41, KNDC1, KRT222, L1CAM, LIN7B, LINGO2, LMO1, LOC728392, LOXL4, LRP2BP, LRRC10B, LRRC36, LRRN3, MAGEL2, MAMDC2, MAP1A, MAP6, MAP7D2, MAPK10, MAPT, MARK1, MCHR1, MLXIPL, MPP1, MPP2, MS4A8, MTUS2, MYO3A, MYT1, MYT1L, NAALAD2, NANOS1, NAP1L3, NAP1L5, NAT16, NCALD, NEFM, NEUROD1, NEXMIF, NIM1K, NLGN1, NMNAT2, NOL4, NPC1L1, NPR2, NR0B1, NRXN1, NSG1, NSG2, NTNG2, OGDHL, OLFM1, OTULINL, PARVB, PAX6, PCP4, PCSK1, PCSK1N, PDE4DIP, PDE8B, PDZD2, PEG3, PHF21B, PIP, PIPOX, PIR, PKIA, PLCB4, PLCXD3, PNMA8A, PPM1E, PPM1K, PPP1R1A, PPP2R2C, PPY, PRPH, PRUNE2, PTPRN, PYROXD2, RAB26, RAB39B, RAB3A, RAB3B, RAB9B, RALYL, RASD1, RBP4, RFX6, RGS16, RGS4, RGS7, RGS9, RIIAD1, RIMBP2, RIMKLA, RIMS2, RIPPLY2, ROBO2, RORB, RPH3A, RSPH1, RTL5, RTN1, RUNDC3A, RUNX1T1, RXRG, SAMD11, SAMD3, SCG3, SCGB2A1, SCGN, SCIN, SCN2A, SCN3B, SCTR, SEZ6L, SGSM1, SH3GL2, SLC16A9, SLC17A6, SLC22A17, SLC29A4, SLC2A2, SLC30A8, SLC43A2, SLC4A8, SLC5A1, SLC6A17, SLC9A9, SMAD9, SMIM5, SNAP25, SNAP91, SORL1, SOX5, SPAG16, SPAG6, SSTR2, ST18, ST8SIA3, STMN2, STX1A, STXBP1, STXBP5L, SUSD4, SV2A, SVOP, SYN1, SYNGR4, SYP, SYT11, SYT13, SYT17, SYT4, SYT7, TAGLN3, TCEAL2, TENM4, TMEM108, TMEM132B, TMEM132D, TMEM196, TMEM200A, TMEM37, TMEM61, TMEM63C, TNR, TPPP, TRIM9, TRPM3, TRPM6, TSPAN1, TSPAN7, TUNAR, UBE2QL1, UCHL1, UNC13A, UNC5D, UNC80, UQCC5, USH1C, VAT1L, VWA5B2, WNT4, WSCD2, ZCCHC18, ZNF10, ZNF441, ZNF540
Column: 10142_2022_881_MOESM4_ESM.xlsx-Sheet10-Gene_Symbol
Caption: Resource 3. Details of DEGs identified by each dataset are presented in Online Resource **4**  Supplementary file4 (XLSX 744 KB)

Genes (1856): AAK1, AARS1, AASDHPPT, ABAT, ABCC8, ABCD3, ABCE1, ABCF2, ABHD10, ABI1, ACAA2, ACADM, ACAP2, ACAT1, ACBD3, ACLY, ACP1, ACP3, ACSL1, ACTB, ACTR10, ACTR1A, ACTR2, ACTR3, ACTR6, ACVR1, ACYP1, ADAM10, ADCYAP1, ADH5, ADIPOR2, ADK, ADNP, ADNP2, ADO, ADSL, ADSS2, AFG2B, AGA, AGFG1, AGK, AGRN, AGTPBP1, AHCY, AIFM1, AIMP1, AK2, AK6, AKAP11, AKAP13, AKAP9, AKR1B1, AKTIP, ALAS1, ALDH18A1, ALDH1A1, ALDH9A1, ALG5, ALG9, AMD1, AMZ2, ANAPC13, ANAPC5, ANKLE2, ANKMY2, ANKRD12, ANKRD46, ANKRD49, ANP32A, ANP32E, ANXA7, AOPEP, AP2M1, AP3B1, AP5M1, APBB2, APC, APEX1, API5, APIP, APLP2, APMAP, APOL1, APOO, APOOL, APP, APPBP2, AQR, ARCN1, ARF3, ARF4, ARF5, ARFGAP3, ARFGEF1, ARFGEF2, ARFIP1, ARG2, ARGLU1, ARHGAP32, ARHGEF28, ARID1A, ARID5B, ARIH2, ARL1, ARL3, ARL8B, ARMC8, ARMCX1, ARMCX2, ARMCX5, ARPC1A, ARPC2, ARPC3, ARPC5, ARPP19, ASAH1, ASCC1, ASCC3, ASF1A, ASNS, ASNSD1, ASPH, ASS1, ASXL2, ATF1, ATG12, ATG3, ATG5, ATMIN, ATP2A2, ATP5F1A, ATP5F1B, ATP5F1C, ATP5MC2, ATP5MC3, ATP5MG, ATP5PB, ATP5PO, ATP6AP1, ATP6AP2, ATP6V0B, ATP6V0D1, ATP6V0E1, ATP6V1A, ATP6V1B2, ATP6V1E1, ATP6V1G1, ATP6V1H, ATP8B1, ATR, ATRAID, ATRN, ATRX, ATXN10, AUH, AZIN1, BBIP1, BBS4, BCAS2, BCL2L13, BCL2L2, BCLAF1, BET1, BEX1, BEX4, BLCAP, BLMH, BLTP3B, BMP2, BMP5, BMPR1A, BPNT2, BRD3OS, BRD4, BRD7, BST2, BTAF1, BTBD1, BTBD3, BTF3, BTG3, BTN2A1, BUB3, C11orf58, C14orf132, C1GALT1C1, C1QBP, C2CD5, C5orf22, C6orf120, C8orf33, CAAP1, CACYBP, CADM1, CALCOCO2, CALU, CAMSAP2, CAND1, CANX, CAPN7, CAPRIN1, CAPZA1, CAPZA2, CARMIL1, CASD1, CASP4, CAT, CBFB, CBX1, CCDC47, CCDC91, CCNB1IP1, CCND2, CCNG1, CCNI, CCSER2, CCT4, CCT6B, CCT7, CD14, CD164, CD200, CD2AP, CD2BP2, CD46, CD74, CD9, CD99, CDC123, CDC14B, CDC16, CDC23, CDC37L1, CDC40, CDC42EP3, CDC50A, CDC50B, CDC5L, CDC73, CDK10, CDK4, CDK7, CDK8, CDKN1B, CDS2, CEP15, CEP350, CEP63, CERK, CETN2, CETN3, CFAP20, CGRRF1, CHCHD3, CHD1, CHGA, CHGB, CHMP1B, CHMP2B, CHMP5, CHN1, CHP1, CHPT1, CHTOP, CHUK, CIAO2B, CIAPIN1, CIRBP, CKLF, CKS1B, CLCN3, CLGN, CLIC4, CLINT1, CLK1, CLNS1A, CLP1, CLPX, CLTA, CLTC, CMAS, CMTM6, CNBP, CNIH1, CNOT2, CNOT7, CNOT8, CNPY2, COA1, COG2, COG5, COIL, COMMD3, COMMD8, COPA, COPB1, COPB2, COPE, COPS2, COPS3, COPS4, COPS5, COPS6, COPS7A, COPS8, COPZ1, COQ10B, COX11, COX5A, COX5B, COX6C, COX7A2, COX7A2L, CPD, CPE, CPNE3, CREB1, CREB3L2, CREBL2, CREG1, CRK, CRKL, CRLF3, CRNKL1, CRY1, CRYZ, CSDE1, CSE1L, CSGALNACT2, CSNK1A1, CSNK2B, CST3, CSTF1, CSTF3, CTBP2, CTBS, CTPS1, CTR9, CTSB, CTSC, CTSO, CUL1, CUL3, CUL4A, CUL4B, CUL5, CUTC, CX3CL1, CYB5B, CYB5R1, CYB5R4, CYC1, CYCS, CYLD, CYP3A5, CYRIB, DAD1, DAP, DAP3, DAZAP2, DBF4, DBT, DCAF7, DCPH1, DCTD, DCTN3, DCTN6, DCUN1D4, DDC, DDHD2, DDOST, DDX1, DDX18, DDX21, DDX3X, DDX41, DDX46, DEF8, DEK, DENND1B, DENND5A, DERA, DERL1, DERL2, DESI2, DGUOK, DHCR7, DHRS2, DHRS7, DHRS7B, DHX15, DHX29, DHX30, DHX40, DIAPH2, DICER1, DIMT1, DIRAS3, DLAT, DLD, DLG1, DLG5, DLK1, DMAC2L, DMXL1, DNAJA2, DNAJB14, DNAJB9, DNAJC10, DNAJC12, DNAJC6, DNAJC9, DNM1L, DNMT1, DNPEP, DOCK9, DPF2, DPM1, DPP8, DR1, DRG1, DUSP11, DUSP12, DUSP14, DYNC1I1, DYNC1LI1, DYNLT3, DYRK2, EAPP, EBAG9, ECHDC3, ECI2, ECPAS, EDEM1, EED, EEF1A1, EEF1E1, EEF2, EFCAB14, EFHC1, EFR3A, EHBP1, EID1, EIF1, EIF1AX, EIF1B, EIF2AK1, EIF2AK2, EIF2AK3, EIF2B1, EIF2B2, EIF2S1, EIF2S2, EIF3A, EIF3D, EIF3E, EIF3I, EIF3J, EIF3M, EIF4A3, EIF4B, EIF4E, EIF4E2, EIF4G2, EIF4H, EIF5, EIF5A, ELAVL1, ELF1, ELMO2, ELOVL5, ELP1, ELP4, EMC2, EMC7, ENDOD1, ENOPH1, ENPP2, ENPP4, ENSA, ENTPD3, EOLA1, EOLA2, EPB41L3, EPB41L4B, EPRS1, EPS15, ERBIN, ERG28, ERGIC2, ERH, ERLIN1, ERO1A, ERO1B, ERP44, ESD, ETF1, ETFA, ETNK1, ETV1, EVI5, EXOC1, FABP5, FAIM, FAM13B, FAM20B, FAM3C, FAM8A1, FANCF, FAP, FASTKD2, FASTKD3, FAT1, FBL, FBXL5, FBXO11, FBXO21, FBXO28, FBXO3, FBXO7, FBXO9, FBXW11, FBXW12, FBXW2, FCGBP, FDX1, FEM1C, FERMT2, FGFR1, FHL1, FIS1, FMR1, FNBP1L, FNBP4, FNDC3A, FNTA, FOXO1, FRY, FTL, FTSJ1, FUBP1, FUBP3, FUCA1, FUT6, FXR1, FZD5, FZD6, G3BP1, G3BP2, GABARAPL2, GAD2, GALC, GALNT1, GALNT12, GAPDH, GC, GCA, GCC2, GCG, GCH1, GDI2, GET1, GET3, GFPT1, GGCT, GGNBP2, GHITM, GIN1, GLG1, GLO1, GLOD4, GLRX3, GLRX5, GLS, GLT8D1, GLUD1, GMFB, GMPR2, GNAI1, GNAI3, GNAS, GNB1, GNE, GNS, GOLGA4, GOLGA5, GOLGA7, GOLPH3, GORASP2, GOT1, GOT2, GPATCH2, GPATCH8, GPI, GPN3, GPRASP1, GPS2, GPX3, GREM1, GRK6, GRSF1, GSAP, GSPT1, GSTA4, GSTM3, GTF2B, GTF2E1, GTF2E2, GTF2H1, GTF2H3, GTF3C2, GTF3C3, GTPBP4, GUCY1B1, GYG1, H2AZ1, H2AZ2, HACD2, HACL2, HADH, HADHA, HADHB, HAT1, HAUS2, HAX1, HBP1, HBS1L, HDDC2, HDGFL3, HERPUD1, HIGD1A, HINT1, HIPK1, HIRA, HIVEP2, HLTF, HMG20A, HMGB2, HMGCR, HMGN1, HMGN2, HMGN4, HNRNPA0, HNRNPA3, HNRNPC, HNRNPD, HNRNPDL, HNRNPF, HNRNPH3, HNRNPK, HOMER3, HOPX, HPRT1, HS2ST1, HSD17B11, HSD17B12, HSD17B4, HSP90AA1, HSP90AB1, HSPA13, HSPA14, HSPA2, HSPA4, HSPA9, HSPD1, HSPE1, HUWE1, IAPP, IARS1, IARS2, IBTK, ICE1, ICMT, ID1, ID3, ID4, IDE, IDH3A, IDH3B, IDH3G, IDS, IFITM1, IFNGR1, IFRD1, IFT52, IGF2BP2, IL13RA1, IL13RA2, IL6ST, ILF2, IMMT, IMP3, IMP4, IMPA1, INA, INPP1, INPP5F, INS, INSIG1, INSIG2, INSM1, INTS12, INTS8, IPO5, IPO7, IRF7, ISCA1, ISG20L2, ISOC1, ITFG1, ITGAE, ITGB1BP1, ITM2B, JMJD1C, JOSD1, JTB, KANSL2, KARS1, KAT6B, KATNB1, KCNK1, KCNMA1, KCTD9, KDELR2, KDM4B, KHDC4, KIDINS220, KIF1B, KIF2A, KIF5C, KIFAP3, KIFBP, KIZ, KLC1, KLF11, KLHDC2, KLHL18, KPNA1, KPNA2, KPNA3, KPNA6, KRAS, KRCC1, KRT10, KRT5, KTN1, KYAT3, LAMP1, LAMP2, LAMTOR3, LAMTOR5, LANCL1, LAPTM4A, LAPTM4B, LARP1, LARP4, LARP7, LEMD3, LEPROT, LETMD1, LGR4, LIMCH1, LIN7C, LIPA, LIPT1, LMBRD1, LMNA, LMO2, LOC728392, LPP, LPXN, LRBA, LRRC40, LRRC59, LRRC8B, LRRFIP1, LSM12, LSM14A, LSM2, LSM4, LSM6, LTB, LTN1, LYN, LYPLA1, LYSET, LZTFL1, MACF1, MAFB, MAGED1, MAGED2, MAGEH1, MAGI1, MAGI2, MAK16, MAMLD1, MAN1A1, MAN1A2, MAN2A1, MANF, MAOA, MAP1B, MAP1LC3B, MAP2K1, MAP2K4, MAP3K11, MAP4K3, MAP4K5, MAP7, MAPK1, MAPK1IP1L, MAPK6, MAPK8IP3, MAPK9, MAPKAP1, MAPRE1, MAPRE2, MARK1, MAST4, MAT2B, MBD1, MBD4, MBNL2, MBTPS1, MCFD2, MDH1, MDH2, ME1, ME2, MEAF6, MED13, MED17, MED28, MED8, MEF2A, MEGF9, MEST, METAP1, METAP2, MFAP1, MFAP3, MFF, MFN1, MGAT2, MIA3, MINPP1, MIOS, MIS12, MKKS, MKNK2, MKRN2, MLF2, MLH1, MLLT11, MLX, MMADHC, MOAP1, MOB1A, MON2, MORF4L1, MORF4L2, MPC1, MPC2, MPHOSPH6, MPPE1, MRFAP1L1, MRPL13, MRPL15, MRPL17, MRPL18, MRPL19, MRPL22, MRPL3, MRPL34, MRPL35, MRPL39, MRPL49, MRPL9, MRPS10, MRPS11, MRPS12, MRPS18B, MRPS22, MRPS27, MRPS28, MRPS30, MRPS33, MRPS35, MRS2, MRTFB, MSH6, MSL1, MTCH2, MTDH, MTFR1, MTHFD2, MTMR2, MTMR4, MTMR6, MTO1, MTPAP, MTR, MTREX, MTRR, MTUS1, MTX2, MXRA7, MYDGF, MYG1, MYO1B, MYO5C, MZT2B, NAA35, NAA50, NACA, NAE1, NAMPT, NAP1L2, NARS1, NARS2, NASP, NAXD, NBEA, NBN, NBPF1, NCBP2, NCK1, NCKAP1, NCOA1, NCOA2, NCOA4, NDEL1, NDFIP1, NDUFA1, NDUFA10, NDUFA5, NDUFA6, NDUFA8, NDUFAB1, NDUFAF3, NDUFAF4, NDUFB4, NDUFB5, NDUFB6, NDUFB8, NDUFS1, NDUFS3, NDUFV2, NEBL, NECAP1, NEDD4L, NEFM, NEK1, NEK3, NEK4, NEK7, NELFCD, NET1, NEUROD1, NFE2L2, NFIL3, NGDN, NHP2, NIF3L1, NIPA2, NKX2-2, NME1, NME7, NMNAT2, NMRK1, NMT1, NOAZFP, NOC3L, NOL11, NOL4, NOL7, NONO, NOP10, NPEPPS, NPM1, NPTN, NR0B1, NR3C1, NRCAM, NRP1, NSA2, NSFL1C, NSMAF, NTAQ1, NUCB2, NUDT21, NUDT3, NUDT9, NUFIP1, NUP107, NUP153, NUP205, NUP37, NUP42, NUP50, NUP54, NUP85, NUP93, OARD1, OASL, OAT, OAZ1, OBI1, OCRL, ODC1, ODR4, OGT, OPA1, ORC2, ORC3, ORC5, ORMDL2, OSBP, OSBPL8, OSBPL9, OSGEP, OSTM1, OXA1L, OXSM, OXSR1, P4HB, PAAF1, PAFAH1B1, PAICS, PAIP1, PALB2, PAM, PANK3, PANK4, PAPOLA, PAPSS1, PAPSS2, PARK7, PARL, PARP2, PARP4, PARVA, PAWR, PAXBP1, PAXIP1, PBX1, PCBP1, PCBP2, PCCB, PCF11, PCM1, PCMT1, PCNA, PCNP, PCSK1, PCSK2, PCTP, PDCD10, PDCD6, PDCD6IP, PDE6D, PDE8A, PDGFA, PDGFRL, PDHB, PDHX, PDIA6, PDLIM5, PDS5A, PDS5B, PDSS1, PEBP1, PEF1, PEG10, PEG3, PELO, PEMT, PEPD, PER2, PEX11B, PEX2, PEX5, PFKM, PFN2, PGD, PGF, PGK1, PGM3, PGRMC1, PGRMC2, PHACTR2, PHB1, PHB2, PHF3, PHLPP2, PHTF2, PI4KB, PIAS1, PICALM, PIGC, PIGG, PIGH, PIGP, PIGT, PIK3C2A, PIK3R4, PIKFYVE, PIP4K2A, PIP4K2C, PIP5K1B, PITPNA, PJA2, PKD2, PKIG, PKN2, PLAA, PLAGL1, PLCB1, PLCB4, PLEKHB2, PLEKHF2, PLP2, PLPBP, PLPP1, PLS1, PMEPA1, PMF1, PMPCA, PNISR, PNMA1, PNMA2, PNN, PNRC2, PODNL1, POGK, POLE3, POLR1B, POLR1D, POLR2B, POLR2C, POLR2K, POLR3K, PON2, POP4, POP7, POT1, PPA1, PPCS, PPIA, PPIB, PPID, PPIE, PPIP5K2, PPM1A, PPM1B, PPP1CC, PPP1R12A, PPP1R2, PPP1R7, PPP1R8, PPP2CA, PPP2CB, PPP2R1B, PPP2R3C, PPP2R5C, PPP3CA, PPP3CB, PPP3CC, PPP4R1, PPP6C, PPT1, PQBP1, PRC1, PRCP, PRDM2, PRDM4, PRDX2, PRDX3, PRDX4, PREB, PRELID3B, PREPL, PRIM1, PRKAB1, PRKACB, PRKAG1, PRKAR1A, PRKCH, PRKD3, PRKRA, PRMT1, PRMT5, PRNP, PRP4K, PRPF18, PRPF4, PRPF8, PRPS1, PRPSAP1, PRPSAP2, PRR11, PRSS23, PRUNE2, PSAP, PSD3, PSENEN, PSMA1, PSMA2, PSMA3, PSMB1, PSMB3, PSMB4, PSMB5, PSMB7, PSMC2, PSMC3, PSMC6, PSMD1, PSMD10, PSMD11, PSMD12, PSMD14, PSMD4, PSMD5, PSMD6, PSMD7, PSMD8, PSME3, PSME4, PSMF1, PSMG1, PSMG2, PTBP2, PTCD3, PTDSS1, PTEN, PTGES3, PTP4A1, PTP4A3, PTPN11, PTPN12, PTPN3, PTPRN2, PTS, PUM1, PUM2, PURA, PUS7, PWP1, PYROXD1, QPCT, QRICH1, RAB11A, RAB11FIP2, RAB14, RAB1A, RAB21, RAB22A, RAB27A, RAB2A, RAB5A, RABAC1, RABGGTB, RAC1, RAD17, RAD21, RAD23B, RAD51C, RADX, RAF1, RALGAPA1, RALGAPB, RAN, RANBP2, RANBP6, RANBP9, RAP1B, RAP1GDS1, RAP2C, RAPGEF2, RARS1, RB1CC1, RBBP4, RBL2, RBM12, RBM23, RBM25, RBM3, RBM39, RBM7, RBM8A, RBMS1, RBP4, RBX1, RCHY1, RCN2, RCOR1, RDH11, RDX, RECQL, REEP5, RER1, REV1, REV3L, REXO2, RFC3, RFC5, RGS4, RHEB, RHOA, RHOBTB3, RHOT1, RINT1, RIOK2, RIOK3, RIOX2, RNF103, RNF11, RNF111, RNF113A, RNF114, RNF115, RNF13, RNF130, RNF138, RNF139, RNF14, RNF34, RNF38, RNF4, RNF6, RNF7, ROBO1, ROCK1, RPA1, RPA2, RPF1, RPIA, RPL10A, RPL11, RPL12, RPL14, RPL15, RPL22, RPL29, RPL30, RPL35A, RPL36AL, RPL6, RPL7, RPL8, RPLP0, RPN2, RPS12, RPS14, RPS15A, RPS17, RPS18, RPS3, RPS4X, RPS6KA3, RPS6KC1, RPS7, RPS9, RRAGA, RRAGD, RRAS2, RRP15, RSBN1, RSL1D1, RSL24D1, RSRC2, RTCA, RTCB, RTF1, RTN1, RTN3, RUFY3, RWDD1, RWDD2A, RXYLT1, RYK, SACM1L, SAE1, SAMM50, SAP18, SAR1A, SAR1B, SARAF, SC5D, SCAF11, SCAMP1, SCAMP3, SCARB2, SCCPDH, SCD, SCFD1, SCG2, SCG3, SCG5, SCGB2A1, SCGN, SCML1, SCP2, SCPEP1, SDC2, SDF2L1, SDF4, SDHB, SDHC, SDHD, SEC11A, SEC13, SEC22B, SEC23B, SEC23IP, SEC24A, SEC24B, SEC24D, SEC61A1, SEC62, SEC63, SECTM1, SEH1L, SEL1L, SELENOT, SEMA5A, SENP5, SENP6, SEPHS1, SEPHS2, SERBP1, SERINC1, SERINC3, SERP1, SERPINI1, SESN1, SETX, SF3A2, SF3B1, SFPQ, SGCE, SGPL1, SH2B2, SH3BGRL, SH3GL2, SH3GLB1, SHOC2, SHQ1, SIAH1, SIM1, SKIC3, SKIC8, SKP1, SLBP, SLC11A2, SLC17A6, SLC20A1, SLC23A2, SLC25A11, SLC25A12, SLC25A17, SLC25A3, SLC25A32, SLC25A36, SLC25A38, SLC25A46, SLC25A5, SLC25A6, SLC30A1, SLC30A5, SLC30A9, SLC35A1, SLC35B1, SLC35D1, SLC35E1, SLC35E3, SLC35G2, SLC39A14, SLC39A6, SLC39A7, SLC39A8, SLC6A8, SLC9A6, SLC9D1, SLIRP, SLPI, SLTM, SMAD2, SMAP1, SMARCA2, SMARCA5, SMARCE1, SMC1A, SMC3, SMC4, SMC6, SMG8, SMIM7, SMNDC1, SMPDL3A, SNAP25, SNAP91, SNF8, SNRK, SNRNP25, SNRNP27, SNRPB, SNRPD1, SNRPD3, SNRPE, SNW1, SNX1, SNX10, SNX17, SNX2, SNX24, SNX3, SNX4, SNX7, SOCS5, SON, SORL1, SOX4, SOX9, SPAG9, SPART, SPATS2L, SPCS1, SPCS2, SPG21, SPOP, SPRED2, SPTAN1, SPTLC1, SPTSSA, SQLE, SQOR, SREK1, SRP19, SRP54, SRP72, SRP9, SRPK2, SRPRA, SRPRB, SRRM1, SRRM2, SRSF1, SRSF10, SRSF3, SRSF5, SRSF6, SRSF7, SRSF8, SS18, SS18L1, SSBP1, SSR1, SSR2, SSR3, SSR4, SST, SSX2IP, ST13, ST18, STAG1, STAG2, STAM, STARD13, STMN2, STOML2, STRAP, STRN3, STX16, STX3, STXBP1, SUB1, SUCLA2, SUCLG1, SUCLG2, SUCO, SUMO1, SUMO3, SUN1, SUPT16H, SUPT4H1, SUZ12, SWAP70, SYBU, SYNCRIP, SYPL1, TAF1D, TAF2, TAF7, TAOK1, TARDBP, TARS1, TASOR, TASOR2, TASP1, TBC1D12, TBC1D9, TBCB, TBCC, TBCE, TBK1, TBL2, TBPL1, TCEA1, TCEAL1, TCERG1, TCF25, TCIRG1, TCTA, TCTN3, TDG, TDP2, TEFM, TENT4A, TERF1, TEX2, TEX261, TFAM, TFB2M, TFDP1, TFPI, TFRC, TGFBR2, THAP12, THOC5, THUMPD2, TIAL1, TIGAR, TIMM17A, TKT, TLK1, TM2D1, TM9SF2, TM9SF3, TM9SF4, TMBIM6, TMED1, TMED10, TMED2, TMED3, TMED5, TMEM106B, TMEM126B, TMEM131, TMEM135, TMEM14A, TMEM14B, TMEM165, TMEM208, TMEM248, TMEM267, TMEM33, TMEM41B, TMEM47, TMEM50A, TMEM50B, TMEM59, TMEM70, TMEM87A, TMEM9B, TMOD1, TMPO, TMX1, TMX2, TMX4, TNKS, TNPO1, TNS3, TOB1, TOB2, TOGARAM1, TOM1L1, TOMM20, TOMM70, TOPBP1, TOR1AIP1, TOR1B, TOX3, TOX4, TPD52, TPRKB, TRA2B, TRAK1, TRAK2, TRAM1, TRAPPC3, TRIM13, TRIM2, TRIM27, TRIM37, TRIM44, TRIP4, TRMT11, TRMT112, TRMT5, TRMT61B, TSC22D2, TSLIG3A, TSN, TSPAN3, TSPAN7, TSPYL1, TSPYL4, TSPYL5, TSR1, TTC17, TTC19, TTC27, TTR, TUBB, TUBG1, TULP4, TUSC3, TVP23B, TWF1, TXNDC15, TXNDC9, TXNL1, TXNL4A, U2SURP, UAP1, UBA2, UBA3, UBA5, UBAP2L, UBE2A, UBE2B, UBE2D1, UBE2D2, UBE2D3, UBE2E1, UBE2E3, UBE2G1, UBE2J1, UBE2K, UBE2L3, UBE2M, UBE2N, UBE2Q1, UBE3A, UBE3B, UBE3C, UBE4A, UBL3, UBR2, UBR5, UBR7, UBXN4, UCHL1, UCHL5, UFC1, UFD1, UFL1, UFM1, UFSP2, UGP2, UIMC1, UNC119B, UNC50, UPF3A, UQCRC2, UQCRFS1, URI1, USO1, USP1, USP16, USP25, USP34, USP9X, USPL1, UTP18, VAMP3, VAMP7, VBP1, VDAC1, VDAC2, VDAC3, VEZF1, VIM, VLDLR, VPS13C, VPS26A, VPS26C, VPS4B, VPS54, WAC, WASF3, WASHC4, WASHC5, WBP11, WDR12, WDR37, WDR44, WFDC2, WIPI1, WNK1, WSB2, WWP1, XBP1, XPNPEP1, XPO1, XPOT, XRCC5, XRCC6, YBX1, YES1, YIF1A, YIPF6, YRDC, YTHDC2, YTHDF3, YWHAH, YWHAQ, YWHAZ, YY1, YY1AP1, ZBED5, ZBTB1, ZBTB7A, ZC3H13, ZC3H15, ZC3H7A, ZC3H7B, ZCCHC10, ZCCHC14, ZDHHC4, ZDHHC6, ZFAND1, ZFAND6, ZFC3H1, ZFP36L2, ZFR, ZMYND11, ZNF143, ZNF146, ZNF160, ZNF207, ZNF22, ZNF226, ZNF277, ZNF318, ZNF451, ZNF587B, ZNF706, ZNF721, ZNHIT3, ZNHIT6, ZSCAN18, ZWINT, ZZZ3
Column: 10142_2022_881_MOESM4_ESM.xlsx-Sheet11-Gene_Symbol
Caption: Resource 3. Details of DEGs identified by each dataset are presented in Online Resource **4**  Supplementary file4 (XLSX 744 KB)

Genes (52): ANPEP, ASB9, CA12, CCT4, CD44, CDK2AP2, CHD5, CLCN4, DKK3, DPYSL3, DTX1, DYSF, EDN3, EFHD2, GALNT14, HADH, HIKESHI, IGFBP3, KCNQ1, LAMTOR4, LMBRD2, LPAR3, MCOLN3, MDFIC, NHLH2, NPRL3, ODC1, OTULINL, PCK1, PCOLCE2, PLA1A, PPP1R1A, PPP2CB, PSMD7, RASGRF1, RCAN2, REG1A, RPS19BP1, S100A14, SERPINA3, SERPINA5, SLC2A2, SPAG11B, SV2B, SYT1, TMEM37, TMPRSS2, UNC13B, WNT3, WNT6, ZFYVE19, ZNF697
Column: 10142_2022_881_MOESM4_ESM.xlsx-Sheet12-Gene_Symbol
Caption: Resource 3. Details of DEGs identified by each dataset are presented in Online Resource **4**  Supplementary file4 (XLSX 744 KB)

Genes (25): ADAM12, AVPI1, CASP7, CSF1, CTHRC1, CTSC, EDNRA, F2RL1, FRZB, GOLM1, ITGB2, KRTAP1-1, LAMB1, MAN1A1, MYH10, S1PR3, SCARA3, SDC2, SESN3, SRR, TGFA, TMEM263, TNC, TRO, VAMP8
Column: 10142_2022_881_MOESM4_ESM.xlsx-Sheet13-Gene_Symbol
Caption: Resource 3. Details of DEGs identified by each dataset are presented in Online Resource **4**  Supplementary file4 (XLSX 744 KB)

Genes (152): ABCD1, ABCG1, ABI3BP, ABLIM1, ACOT7, AEBP1, AGBL5, AHNAK2, AMOT, ANGPTL2, ANGPTL5, ANKRD22, AP5Z1, ARAP2, BEX2, BGN, C14orf132, CA12, CACNB3, CCDC3, CCDC80, CCDC88B, CCL15, CCN5, CD151, CD3D, CD44, CDC42, CEP15, CHPF, CHST7, CLDN7, COL1A1, COMP, CPXM2, CRIM1, CRTAP, CSNK2A2, CTHRC1, CTSB, CTSC, CTSK, CXCL14, DDR2, DKK3, DNALI1, DNASE2, ENC1, FAM177A1, FBLN1, FMOD, FOLR3, FRMD6, FRMPD1, GALNT16, GAS1, GBE1, GDAP2, GDF10, GPNMB, HADHB, HBEGF, HLA-DRB1, HLA-DRB5, HTRA1, IFNAR2, IL17RB, INPP5J, IRAK1, IRX4, ISLR2, ITGB5, ITPK1, JAM3, KCNN2, LEPR, LPAR1, LTBP3, MAOA, MAP1B, MCOLN2, METTL21A, MGP, MOSMO, MSRA, MXRA7, MYOD1, NAALAD2, NBL1, NDNF, NR2F2, NR4A3, NUMBL, OLFML2B, ORAI3, OSBPL5, OSTN, PAMR1, PCYOX1, PDE5A, PDLIM5, PELI2, PIEZO2, PKP1, PKP4, PORCN, PTGES, PTMS, RADX, RECK, RERG, RFC3, RFX1, RFX2, RHPN1, RNASEL, ROR2, RRP12, S100A13, S100A4, S100A6, SAC3D1, SERPINA5, SFRP2, SHROOM1, SLC22A17, SLC25A25, SLC7A1, SNAPC2, SORBS3, SPHK2, STARD5, STK39, STX2, SUN2, TAP2, TAS2R10, THBS1, THBS2, TIMP2, TMEM119, TNC, TNMD, TNNT2, TPR, TRIP4, TUSC1, ZDHHC1, ZFPM1, ZHX2, ZKSCAN1, ZNF503
Column: 10142_2022_881_MOESM4_ESM.xlsx-Sheet14-Symbol
Caption: Resource 3. Details of DEGs identified by each dataset are presented in Online Resource **4**  Supplementary file4 (XLSX 744 KB)

Genes (5): ABRA, BLTP1, EVX1, OTUD1, PLEKHM3
Column: 10142_2022_881_MOESM4_ESM.xlsx-Sheet15-Gene_Symbol
Caption: Resource 3. Details of DEGs identified by each dataset are presented in Online Resource **4**  Supplementary file4 (XLSX 744 KB)

Genes (261): AASDHPPT, ACADM, ACSL1, ADNP, AFF1, AGL, AHCYL1, AIM2, AKAP10, AKR7A3, ANK3, ANKRD46, ANXA7, AP1S2, ARID5B, ART3, ASAH1, ATOSB, ATP6V0E1, ATP6V1H, ATRX, BCL6, BCLAF1, BFSP2, BLTP1, CACNA1E, CACNA1G, CANX, CAP2, CAST, CBX1, CBX3, CCSER2, CD46, CD59, CDH13, CDKL1, CDKN2B, CDV3, CITED2, CLASP2, CLIC5, CLINT1, CLIP1, CNBP, CNP, COPS5, CPEB3, CYP26A1, DDX1, DDX3X, DEK, DHRS7, DICER1, DLD, DMD, DOCK10, DPM1, DST, DYRK1A, EIF1AX, EIF2B1, EIF3E, EIF5, EPHB6, EPS15, ETV2, EXOC6B, FCER2, FEZ2, FGFR2, FILIP1L, FOXE1, FOXJ3, FXR1, G3BP1, G3BP2, GAK, GALNT1, GBE1, GDPD5, GLO1, GOLGA4, GRSF1, GSS, H2AZ2, H4C13, HIPK1, HMGN3, HNF4A, HNRNPA1, HNRNPA2B1, HNRNPH3, HNRNPK, HSP90AA1, HSPA9, HTATSF1, IARS2, IL16, IL6ST, IPO7, IRX5, ITGAM, ITGB1, IZUMO4, JAK1, KCNH1, KCNQ2, KIAA0232, KIR2DL4, KLF9, KLHL35, KRT14, KRT83, KTN1, LAMP2, LHX2, LILRA2, LPIN1, LSM14A, LTN1, LUC7L3, LYZL6, MAF, MAP2, MAPK6, MATN4, MBNL1, ME1, MEF2A, MEF2C, MICU2, MISP, MITF, MKNK2, MOBP, MORC3, MSTN, MTDH, MUC2, MXI1, NBN, NCKAP1, NCOA4, NDUFA5, NEK7, NIPSNAP2, NNT, NOS2, NOS3, NPM1, NR1D2, NRIP1, NRL, NT5C2, NUCLEOLIN, OPTN, OTUD4, PABPC1, PAFAH1B1, PAK2, PALLD, PAM, PCMT1, PDLIM5, PFKFB3, PHKB, PICALM, PIK3CD, PKIA, PLCB3, PLEKHB1, PNISR, PPM1B, PPP1R2, PPP1R3A, PPP2R3A, PPP2R5C, PRDX3, PRKAR1A, PSMA3, PSMA4, PSMD12, PTP4A2, PTPN11, RAB1A, RAD21, RALBP1, RAP1B, RAP2A, RAPGEF2, RBL2, RDX, RHOBTB1, RHOBTB2, RHOQ, RMND5A, RNASE3, RNF6, RPL22, RTN4, SAG, SAMD4A, SARAF, SCAMP5, SCP2, SEC23A, SEC24B, SELENOP, SEMA3C, SERBP1, SERINC1, SH3GLB1, SIGLEC7, SKIC3, SLC22A6, SLC9A3, SMARCA2, SOS2, SOX1, SRSF11, ST13, STRN3, SUCLA2, SUMO1, SVIL, SYNM, SYPL1, TAB2, TGM1, TMED10, TMED5, TMEM123, TMEM47, TOMM20, TOMM70, TOR1AIP1, TRIM23, TSPAN8, TUSC3, UBA2, UBE4A, UBXN4, UCP3, UFL1, UGP2, UPF3A, USP33, USP7, VBP1, VPS26A, WDR47, WSB1, WWP1, YME1L1, ZBTB18, ZBTB20, ZMYND11, ZNF117, ZNF146, ZNF460
Column: 10142_2022_881_MOESM4_ESM.xlsx-Sheet16-Gene_Symbol
Caption: Resource 3. Details of DEGs identified by each dataset are presented in Online Resource **4**  Supplementary file4 (XLSX 744 KB)

Paper: PMC9255467 (part 4 of 4)
